Paper: PMC6305285
Source: Rummagene, which extracts columns of genes from supplementary tables. Genes are given as human symbols even where the study used another organism, and not in the table's order.

Column: fimmu-09-02995.nxml--Gene_symbol
Caption: in Table 2. The top GO pathway was Immune System Process (adjusted p = **3**)  Immune System Process Gene Ontology pathway significantly upregulated genes in neutrophils from active SJIANLRC4PLSCR1CR1CLEC5APOU2F2FCARTHBS1CLEC4EBATFTLR2SERPINB9CYBBFCGR1BCTSHPDE1BCX3CR1FCGR1ASLAMF7IFIH1MEF2ALGALS8CD274ANXA1GBP3VNN1DDX58NBNNFKBIAAIM2IFI16FCGR2ATANKFCER1GCLEC4DTNFAIP3LNPEPC5EDN1TLR5IL18RAPCD48DUSP3SELPANXA3TRIM22SMAD3IRAK2
Genes (46): MEF2A IRAK2 TLR2 NFKBIA GBP3 VNN1 AIM2 PDE1B TRIM22 IL18RAP IFIH1 BATF NBN C5 CLEC4D SLAMF7 EDN1 PLSCR1 TNFAIP3 SMAD3 CLEC4E CLEC5A IFI16 CX3CR1 TLR5 FCER1G CR1 RIGI CD48 NLRC4 CYBB SERPINB9 CTSH POU2F2 SELP THBS1 FCGR1A DUSP3 TANK LNPEP LGALS8 ANXA1 FCGR2A CD274 FCAR ANXA3

Column: Table_1.DOCX-1-Symbol
Caption: and high correlation to microarray and RNA-sequencing (37). Gene expression profiling was performed on **1**  Click here for additional data file
Genes (200): FHIP1A ADGRE1 MUSTN1 WDR18 LCT COPG2 TARS1 TLR2 IL10RA CCDC15 ARID5B DIAPH2 PARP9 CYBB MRPS28 MOB3C RSPH9 ENTPD7 MIOS CBX8 ASRGL1 IL6ST CST3 ZNF718 ARHGEF3 PMAIP1 TIFA LETM2 VNN1 MSL3 CTSH CLEC5A CSF1 STAP1 VRK2 MS4A6A LZTR1 AGAP6 PROC ATP6V1C1 CXCL2 VILL SLAMF6 GOLPH3L DUSP3 RETREG1 RHOF OLFM4 NME8 MTPAP NLRC4 BATF CLEC9A F5 RGPD2 P2RY14 KLF9 RASL11A GNG7 CD274 GADD45A MPRIP IFI16 IFIH1 TLR5 RIOK1 SYCP2 ADAM28 SELP TBC1D8 TTC9 ANKRD22 FAM117B SIK1 LNPEP TCTN1 AIM2 LMNB1 C5 TIGD3 ADM GABRR2 CAPG PTP4A3 ZNF582 DDIAS CCND2 GNA15 RIGI SERPINB9 THBS1 SPTSSA HSPB6 RNF19A CSNK2A2 NEMP1 GLMP ABTB3 FCAR PDE1B ACSL1 RGPD1 FCER1G FCGR1A CTNNBIP1 PLSCR1 SNX4 GPR84 GBP3 LGALS8 GK5 RIN3 RUNX3 TF NTMT1 LACTB ELK3 TMEM134 ACSS1 SDC2 KDM2B CLEC4E EOGT ACP5 SLC25A13 FCGR2A RBM26 IRF2BP1 NFKBIA USP10 ZNF324 GRINA CLEC4D EDN1 SNAI3 RHBDF2 PLGRKT TMPRSS2 LYZ RNF213 SLAMF7 MSH2 TANK IL18RAP WSB1 ZNF559 PPFIBP2 DMXL1 REPIN1 SP100 TNFAIP6 ANXA3 ORM2 CX3CR1 SLC25A35 FAM220A FOLR3 ASB6 HVCN1 GCH1 SCCPDH KLHL5 RERE LZTFL1 DDX60L CD44 SAMSN1 FCMR COQ3 NBN MEF2A SMAD3 NHLH1 CRIM1 P3H3 POU2F2 TNFAIP3 CMTR1 ENC1 IRAK2 CD48 EMC2 ANXA1 KCNJ2 SLC7A10 ACOT9 OPLAH GAS7 INSL3 CHI3L1 HIC2 TRIM22 CR1 CNTRL REX1BD STOM BCKDHA PI4K2A KCNK7 NRN1

Column: Table_1.DOCX-2-Symbol
Caption: and high correlation to microarray and RNA-sequencing (37). Gene expression profiling was performed on **1**  Click here for additional data file
Genes (154): CST3 SLC44A1 RTL4 CASP1 DMXL1 ANKDD1A BIN1 THADA GNG7 PRODH2 TANK COG6 TUBB2A ATP1B4 PRTN3 TTC9 CDH23 CCDC90B TAF8 ADGRE1 ESRP2 ALG6 SS18 S100A8 GLMP ACOT9 SRGAP2B PTPA CYBB PLSCR1 NRN1 IL6ST ATF2 KLHL5 LCT USP26 TMEM260 EGR2 SUV39H1 RPL13 OR6Y1 FCGR1A GADD45G RCN1 XRCC4 VPS54 SLK RGS3 KRTAP26-1 GPR84 SMG8 KRT86 ZGLP1 FOXD4L1 ATP6V1C1 COPG2 ANKRD22 ANXA3 C9orf152 PPP3CB CSNK2A1 CLEC4D ACP5 RBM34 CLEC5A C1QTNF12 TIFA BLOC1S4 PLGRKT CD274 CETN1 ACSL5 TRMT1L STARD3NL RNF113A RBMX2 ELMO1 CLEC4E EGR3 DPPA4 SLC7A10 VRK2 IL10RA TNP2 TLR2 PPIAL4C F5 OPLAH TRAF3IP2 UPB1 LILRA6 SSBP4 SCP2 EBPL RNF19A KRT73 ARIH1 RBM26 HSPB6 TNFAIP6 SLAMF7 PMAIP1 NCOR1 TNFAIP3 DEFA5 HDGFL1 CNPY2 SETDB2 PCYT2 LYZ LZTR1 TMPRSS2 RIOK1 GCH1 EOGT ZNF718 CKMT2 NIPA2 KRT25 POU2F2 CD48 CREBZF CR1 THBS1 NBN PLPP5 UPK3B VPS9D1 BATF THOC3 COG4 KDM2B CXCL6 PDE1B RNGTT P2RY14 FCER1G IPO8 RIN3 OPA1 GCSH STK3 AARD ACAD8 ENTPD7 TPBGL ELK3 APC2 AIM2 ITGB1 EMC2 THAP11 CSNK2A2 NKAPL
